Gene lists read by software from the paper's tables and supplementary files (Rummagene). Names were converted to human gene symbols, whatever the organism studied; row order is not kept.

Genes (2237): AAK1, ABCC3, ABCF1, ABHD17A, ABHD2, ABHD5, ABI1, ABI3, ABRACL, ABTB1, ACAA1, ACADVL, ACAP1, ACAP2, ACP1, ACP5, ACSL1, ACSL3, ACTB, ACTG1, ACTN1, ACTN4, ACTR2, ACTR3, ADA, ADA2, ADAM15, ADAM17, ADAM8, ADAM9, ADAR, ADD1, ADD3, ADGRE1, ADGRE5, ADI1, ADISSP, ADM, ADPGK, ADSS2, AGFG1, AGO4, AGPAT2, AGPAT3, AGTPBP1, AGTRAP, AHNAK, AHR, AIF1, AKAP13, AKAP9, AKIRIN1, AKIRIN2, AKNA, AKR1A1, ALDH16A1, ALDH1A1, ALDH2, ALDH9A1, ALKBH7, ALOX5, ALOX5AP, AMD1, ANAPC16, ANKRD10, ANKRD11, ANKRD12, ANKRD13A, ANKRD13D, ANKRD28, ANKRD44, ANP32B, ANPEP, ANXA1, ANXA2, ANXA6, ANXA7, AOAH, AP1B1, AP1G1, AP1M1, AP1S2, AP2A1, AP2S1, AP4M1, APEX1, APLP2, APOBEC3A, APOBEC3G, APOBR, APOL3, APOL6, APP, APRT, AQP9, ARAP1, ARAP2, ARCN1, AREG, ARF1, ARF3, ARF5, ARF6, ARGLU1, ARHGAP25, ARHGAP26, ARHGAP30, ARHGAP45, ARHGAP9, ARHGDIA, ARHGDIB, ARHGEF1, ARHGEF3, ARHGEF40, ARID1B, ARID4A, ARID5A, ARID5B, ARL4A, ARL4C, ARL5B, ARL6IP4, ARL6IP5, ARL8A, ARL8B, ARLN, ARMH1, ARPC1B, ARPC2, ARPC3, ARPC4, ARPC5, ARRB2, ARRDC4, ASAH1, ASGR1, ASGR2, ASPH, ASXL2, ATF3, ATF4, ATG16L2, ATG2A, ATG3, ATOSB, ATOX1, ATP11A, ATP13A3, ATP1A1, ATP1B3, ATP2B1, ATP5F1A, ATP5F1B, ATP5F1C, ATP5F1D, ATP5F1E, ATP5IF1, ATP5MC1, ATP5MC2, ATP5MC3, ATP5ME, ATP5MF, ATP5MG, ATP5MJ, ATP5PB, ATP5PD, ATP5PF, ATP5PO, ATP6AP1, ATP6V0A1, ATP6V0B, ATP6V0D1, ATP6V0E1, ATP6V1A, ATP6V1B2, ATP6V1F, ATRX, ATXN1, AUP1, AURKAIP1, B2M, B4GALT1, BACH1, BAG1, BANF1, BASP1, BATF, BATF3, BAX, BAZ1A, BAZ2B, BBC3, BBLN, BCAP31, BCAS2, BCL11A, BCL2A1, BCL2L11, BCL3, BCL6, BCLAF1, BDP1, BHLHE40, BICD2, BIN2, BIRC2, BIRC3, BIRC6, BLOC1S1, BLOC1S6, BLVRA, BLVRB, BNIP2, BNIP3L, BOD1L1, BORCS5, BPTF, BRD2, BRD4, BRI3, BRK1, BSG, BST1, BST2, BTBD7, BTF3, BTG1, BTG2, BTG3, BTK, BUD23, BZW1, C12orf57, C19orf38, C1QA, C1QB, C1QBP, C1orf122, C1orf162, C5AR1, C6orf62, C9orf72, CAB39, CACNA2D4, CACYBP, CALCOCO2, CALHM2, CALM1, CALM2, CALR, CAMLG, CANX, CAP1, CAPG, CAPN1, CAPN2, CAPNS1, CAPZA1, CAPZB, CARD16, CARD19, CARHSP1, CARS2, CASP1, CASP4, CAST, CAT, CATSPER1, CBFA2T3, CBLB, CBX6, CCAR1, CCDC50, CCDC59, CCDC69, CCDC71L, CCDC85B, CCDC88A, CCDC88B, CCDC90B, CCL3, CCL3L1, CCL4, CCM2, CCNH, CCNI, CCNK, CCNL1, CCNY, CCR1, CCT2, CCT5, CCT7, CCT8, CCZ1, CD14, CD163, CD164, CD1D, CD247, CD300A, CD300C, CD300E, CD300LB, CD300LF, CD302, CD36, CD37, CD4, CD44, CD47, CD48, CD52, CD53, CD55, CD58, CD63, CD68, CD69, CD7, CD74, CD82, CD83, CD86, CD93, CD99, CDA, CDC37, CDC42EP3, CDK2AP2, CDKN1A, CDKN1C, CDKN2D, CDV3, CEBPB, CEBPD, CEBPZ, CELF1, CELF2, CEP164, CEP350, CEPT1, CERK, CERS2, CERT1, CES1, CETN2, CFD, CFLAR, CFP, CHCHD10, CHCHD2, CHD1, CHD4, CHD9, CHML, CHMP1A, CHMP1B, CHMP2A, CHMP4A, CHORDC1, CHP1, CHST11, CHST15, CHST2, CHSY1, CHURC1, CIB1, CIMAP1B, CIRBP, CITED2, CKAP4, CKB, CKLF, CLEC10A, CLEC12A, CLEC2B, CLEC4A, CLEC4D, CLEC4E, CLEC7A, CLIC1, CLINT1, CLIP1, CLIP4, CLK1, CLMN, CLTA, CLTC, CMC1, CMC2, CMIP, CMTM6, CMTM7, CNBP, CNDP2, CNIH4, CNN2, CNOT2, CNPPD1, CNPY3, CNTLN, COMMD5, COMMD6, COMT, COPA, COPE, COPS5, COQ7, CORO1A, CORO1B, COTL1, COX17, COX19, COX4I1, COX5A, COX5B, COX6A1, COX6B1, COX7A2, COX7B, COX7C, COX8A, COXFA4, CPD, CPEB2, CPEB4, CPM, CPNE3, CPNE8, CPPED1, CPT1A, CPVL, CR1, CREB3L2, CREB5, CREBBP, CREBRF, CREG1, CRIP1, CRISPLD2, CRTAP, CRYBG1, CSDE1, CSF1R, CSF2RA, CSF3R, CSGALNACT2, CSNK1A1, CSNK1G2, CSNK2B, CSRNP1, CST3, CSTA, CSTB, CTBS, CTDNEP1, CTDSP1, CTNNB1, CTSA, CTSB, CTSD, CTSH, CTSL, CTSS, CTSZ, CUL1, CUTA, CUX1, CWC15, CWC25, CX3CR1, CXCL2, CXCL8, CXCR4, CXXC5, CYB561A3, CYB561D2, CYBA, CYBB, CYFIP1, CYFIP2, CYLD, CYP1B1, CYP27A1, CYRIA, CYRIB, CYSLTR1, CYTH1, CYTH4, DAD1, DAP, DAZAP2, DBI, DBNL, DCTPP1, DCXR, DDHD1, DDIT3, DDIT4, DDOST, DDT, DDX17, DDX18, DDX21, DDX39A, DDX3X, DDX46, DDX6, DDX60L, DECR1, DEDD2, DEF6, DEK, DENND10, DENND1A, DENND2D, DGKD, DGKZ, DGUOK, DHRS7, DHX36, DIAPH1, DIPK2A, DIS3, DMXL2, DNAJA1, DNAJB1, DNAJB6, DNAJB9, DNAJC1, DNAJC15, DNAJC2, DNAJC7, DNAJC8, DNASE2, DNM2, DNTTIP2, DOCK11, DOCK5, DPEP2, DPP7, DPYD, DPYSL2, DRAM2, DRAP1, DSC2, DSE, DST, DTX3L, DUSP1, DUSP10, DUSP2, DUSP23, DUSP3, DUSP6, DYNC1H1, DYNC1I2, DYNLL1, DYNLT1, DYRK1A, DYSF, E2F3, EAF1, EAF2, EDEM1, EDEM3, EEF1A1, EEF1B2, EEF1D, EEF2, EFHD2, EFTUD2, EGR1, EHBP1L1, EHD1, EHD4, EID1, EIF1, EIF1AX, EIF1B, EIF2AK2, EIF2S3, EIF3A, EIF3B, EIF3D, EIF3E, EIF3G, EIF3H, EIF3I, EIF3J, EIF3K, EIF4A1, EIF4A2, EIF4A3, EIF4B, EIF4E, EIF4E3, EIF4EBP1, EIF4EBP2, EIF4G2, EIF4G3, EIF4H, EIF5, EIF5A, ELF1, ELK3, ELL2, ELOB, EMB, EMC10, EMD, EML4, EMP3, ENO1, ENTPD1, ENY2, EP300, EPB41, EPB41L3, EPC1, EPS15, ERBIN, ERCC1, EREG, ERGIC1, ERICH1, ESF1, ETF1, ETHE1, ETS1, ETV6, EVA1B, EVI2A, EVI2B, EVI5, EVL, EWSR1, EXOC1, EZR, F13A1, F5, FAAP20, FABP5, FADS1, FAM107B, FAM110A, FAM111A, FAM117B, FAM120A, FAM133B, FAM13A, FAM162A, FAM204A, FAM89B, FAM91A1, FAR1, FAU, FBP1, FBXL5, FCAR, FCER1G, FCGR1A, FCGR2A, FCGR3A, FCGR3B, FCGRT, FCN1, FDX1, FERMT3, FES, FFAR2, FGD2, FGL2, FIBP, FIS1, FKBP1A, FKBP5, FKBP8, FLNA, FLOT1, FNBP1, FNDC3B, FNTA, FOLR3, FOS, FOSB, FOSL2, FOXO3, FOXP1, FPR1, FPR2, FRMD4B, FTH1, FTL, FUCA1, FUOM, FUS, FXYD5, FYB1, FYN, FYTTD1, G0S2, G3BP2, G6PD, GAA, GABARAP, GABARAPL1, GABARAPL2, GADD45B, GAK, GAPDH, GAS7, GASK1B, GBP1, GBP2, GCA, GCC2, GCHFR, GGA1, GGNBP2, GIMAP1, GIMAP2, GIMAP4, GIMAP6, GIMAP7, GLB1, GLG1, GLIPR1, GLIPR2, GLRX, GLS, GLT1D1, GLTP, GLUL, GM2A, GMFG, GNA13, GNAI2, GNAI3, GNAQ, GNB1, GNB2, GNB4, GNG2, GNG5, GNL1, GNLY, GNPTAB, GNS, GOLGA4, GOLGA7, GOLGB1, GPBAR1, GPBP1, GPCPD1, GPR137B, GPR183, GPR20, GPR65, GPSM3, GPX4, GRAMD1A, GRINA, GRK2, GRK3, GRK6, GRN, GRSF1, GSN, GSTK1, GSTO1, GSTP1, GTF2A2, GTF2I, GUK1, GYPC, H1-0, H1-10, H1-2, H2AC25, H2AJ, H2AZ1, H2AZ2, H3-3A, H3-3B, H4C3, HACD4, HAGH, HAPSTR1, HBEGF, HCAR2, HCAR3, HCLS1, HCST, HDAC7, HDLBP, HEBP2, HECA, HECTD1, HERPUD1, HES1, HES4, HEXA, HEXB, HGSNAT, HHEX, HIF1A, HIGD2A, HINT1, HINT3, HIPK3, HK2, HK3, HLA-A, HLA-B, HLA-C, HLA-DMA, HLA-DMB, HLA-DPA1, HLA-DPB1, HLA-DQA1, HLA-DQB1, HLA-DRA, HLA-DRB1, HLA-DRB5, HLA-E, HLA-F, HLX, HMG20B, HMGA1, HMGB1, HMGB2, HMGCR, HMGN2, HMGN3, HMGXB4, HMOX1, HNMT, HNRNPA0, HNRNPA1, HNRNPA2B1, HNRNPA3, HNRNPC, HNRNPD, HNRNPDL, HNRNPF, HNRNPH1, HNRNPK, HNRNPL, HNRNPM, HNRNPU, HOMER3, HPSE, HRH2, HSBP1, HSBP1L1, HSD17B10, HSD17B11, HSP90AA1, HSP90AB1, HSP90B1, HSPA1A, HSPA5, HSPA8, HSPA9, HSPB1, HSPE1, HSPH1, HTT, HYCC1, ICAM1, ICAM2, ICAM3, ICE2, ID1, ID2, IDH2, IDH3G, IDS, IER2, IER3, IER5, IER5L, IFI16, IFI27L2, IFI30, IFI44, IFI44L, IFI6, IFIT2, IFITM1, IFITM2, IFITM3, IFNGR1, IFRD1, IFT57, IGF2R, IGSF6, IL10RA, IL13RA1, IL15, IL17RA, IL1B, IL1RN, IL27RA, IL4R, IL6R, IL6ST, ILF2, ILF3, ILRUN, IMMT, INPPL1, INSIG1, INTS6, IQGAP1, IQGAP2, IRAK1, IRAK3, IRF1, IRF2BP2, IRF8, IRF9, IRS2, ISG15, ISG20, ITCH, ITGA4, ITGA5, ITGAE, ITGAL, ITGAM, ITGAX, ITGB2, ITM2B, ITPRIP, ITPRIPL2, ITSN2, IVNS1ABP, JAK1, JAK2, JAML, JARID2, JDP2, JMJD1C, JMJD6, JPT1, JTB, JUN, JUNB, JUND, JUP, KARS1, KAT6B, KBTBD2, KCNAB2, KCNE1, KCNE3, KCNK6, KCNMA1, KCNQ1, KCTD12, KDM2A, KDM5C, KDM6B, KDM7A, KGD4, KHDRBS1, KIAA0319L, KIF13A, KIF1B, KIF5B, KIN, KLF10, KLF13, KLF2, KLF4, KLF6, KLF9, KLHL15, KLRD1, KMT2E, KNOP1, KPNA4, KPNB1, KRAS, KRR1, KTN1, L1TD1, LAMP2, LAMTOR1, LAMTOR2, LAMTOR4, LAP3, LAPTM4A, LAPTM5, LARP1, LAT2, LATS2, LBR, LCP2, LDHA, LDHB, LDLR, LENG8, LEPROT, LEPROTL1, LFNG, LGALS1, LGALS2, LGALS3, LGALS3BP, LGALS8, LILRB1, LILRB2, LILRB3, LILRB4, LIMD1, LIMD2, LIMS1, LIPA, LITAF, LMAN2, LMNB1, LNPEP, LPCAT2, LPIN2, LPP, LPXN, LRCH4, LRMDA, LRP1, LRPAP1, LRRC25, LRRK2, LSM3, LSP1, LST1, LTA4H, LTB, LTB4R, LUC7L3, LUZP1, LY6E, LY86, LY96, LYAR, LYN, LYPD2, LYST, LYZ, M6PR, MACF1, MACROH2A1, MAFB, MAFF, MAGED2, MALT1, MAN1A2, MAP1LC3B, MAP2K2, MAP2K6, MAP3K2, MAP3K3, MAP3K7CL, MAP3K8, MAP4, MAPK1, MAPK14, MAPK6, MAPKAPK2, MARCKS, MARCKSL1, MARCO, MAST3, MAT2A, MAVS, MBD2, MBD4, MBNL1, MBOAT7, MBP, MCEMP1, MCL1, MCOLN1, MCUB, MDM2, MDM4, ME2, MED10, MED13L, MED28, MEF2C, MEF2D, MEGF9, METAP2, METRNL, METTL9, MFSD1, MFSD12, MGAT1, MGAT4A, MGST1, MGST2, MGST3, MICAL2, MICOS13, MID1IP1, MIF4GD, MILR1, MIS18BP1, MITD1, MKRN1, MLEC, MLKL, MLXIP, MNDA, MOAP1, MOB1A, MPC1, MPEG1, MPG, MPLKIP, MPP1, MPP7, MPST, MRAS, MRFAP1, MRPL18, MRPL20, MRPL23, MRPL33, MRPL43, MRPS18B, MRPS31, MRPS35, MS4A4A, MS4A6A, MS4A7, MSL3, MSRB1, MSRB2, MT-ATP6, MT-ATP8, MT-CO1, MT-CO2, MT-CO3, MT-CYB, MT-ND1, MT-ND2, MT-ND3, MT-ND4, MT-ND4L, MT-ND5, MT2A, MTCH1, MTDH, MTHFR, MTMR3, MTMR6, MTPN, MTSS1, MX1, MX2, MXD1, MYADM, MYCBP2, MYCL, MYDGF, MYH9, MYL12A, MYL12B, MYL6, MYLIP, MYO1F, MYO1G, MYO5A, MYO9B, MZT2B, N4BP2L2, NAA38, NAA50, NAAA, NACA, NAGA, NAIP, NAMPT, NANS, NAP1L1, NAP1L4, NAPA, NAPRT, NASP, NCBP2, NCBP2AS2, NCF1, NCF2, NCF4, NCKAP1L, NCOA1, NCOA4, NCOR2, NDFIP1, NDRG1, NDUFA1, NDUFA10, NDUFA11, NDUFA12, NDUFA2, NDUFA5, NDUFA6, NDUFB1, NDUFB10, NDUFB11, NDUFB2, NDUFB4, NDUFB5, NDUFB7, NDUFB8, NDUFB9, NDUFS2, NDUFS3, NDUFS5, NDUFS8, NEDD8, NEMF, NEURL1, NFAM1, NFAT5, NFATC1, NFATC2IP, NFATC3, NFIL3, NFKB1, NFKBIA, NFKBIZ, NHERF1, NIBAN1, NIN, NINJ1, NIPBL, NKG7, NKTR, NLRP1, NLRP12, NLRP3, NMD3, NME3, NMI, NOC2L, NONO, NOP10, NOPCHAP1, NOSIP, NOTCH2, NPC2, NPEPPS, NPL, NPM1, NR4A1, NR4A2, NR4A3, NRDC, NRGN, NRIP1, NRIP3, NSA2, NSD3, NSRP1, NUCB2, NUCKS1, NUCLEOLIN, NUDC, NUDT4, NUFIP2, NUMB, NUP210, NUP214, NUP58, NUP62, NXF1, NXT1, OAF, OAS1, OAS2, OASL, OAZ1, OAZ2, ODC1, OGA, OGFRL1, OLIG1, ORAI2, ORMDL1, OS9, OSBPL11, OSCAR, OSM, OSTC, OTUB1, OTUD1, OTULINL, OXA1L, P2RX1, P2RX4, P2RY13, P2RY8, P4HB, PABPC1, PADI2, PADI4, PAG1, PAIP2, PAPOLA, PAPSS2, PARK7, PARP1, PARP14, PARP4, PARP8, PARP9, PARVG, PAXX, PBDC1, PBRM1, PCBP1, PCBP2, PCGF5, PCM1, PCNA, PCSK7, PDCD5, PDCD6, PDE4B, PDIA3, PDIA6, PDK1, PDLIM5, PDXK, PEA15, PEBP1, PECAM1, PELI1, PEPD, PET100, PFDN5, PFKFB3, PFN1, PGAM1, PGD, PGK1, PHACTR1, PHACTR2, PHB2, PHC2, PHF14, PHF20, PHIP, PHKB, PHLDA2, PHPT1, PHTF2, PICALM, PID1, PIEZO1, PIK3IP1, PIM1, PIM3, PIN4, PIP4K2A, PKM, PKN1, PLA2G7, PLAAT3, PLAAT4, PLAC8, PLAGL2, PLAUR, PLBD1, PLCB1, PLD3, PLD4, PLEK, PLEKHB2, PLEKHG2, PLEKHO1, PLEKHO2, PLIN2, PLK3, PLP2, PLSCR1, PLXDC2, PMAIP1, PML, PNISR, PNP, PNPLA2, PNPLA8, PNRC1, PNRC2, POGZ, POLE4, POLR1D, POLR1F, POLR2I, POMP, POU2F2, PPA1, PPDPF, PPFIA1, PPIA, PPIB, PPIF, PPM1N, PPP1CA, PPP1CC, PPP1R10, PPP1R12A, PPP1R14B, PPP1R15A, PPP1R15B, PPP1R18, PPP1R2, PPP2CA, PPP2R5C, PPP3CA, PPP3R1, PPP4R3A, PPT1, PPTC7, PRCP, PRDM1, PRDX1, PRDX2, PRDX3, PRDX4, PRDX6, PRELID1, PRKAG2, PRKAR2A, PRKCB, PRKD3, PRKX, PRMT2IP, PRMT9, PRNP, PRPF38A, PRPF40A, PRR13, PRR5L, PRRC2A, PRRC2C, PRRG4, PSAP, PSIP1, PSMA4, PSMA5, PSMA7, PSMB1, PSMB10, PSMB2, PSMB3, PSMB4, PSMB7, PSMB8, PSMB9, PSMC4, PSMD13, PSMD7, PSMD8, PSMD9, PSME1, PSME2, PSME4, PSTPIP1, PTAFR, PTBP3, PTCH2, PTEN, PTGER2, PTGER4, PTGES3, PTGS2, PTK2B, PTMA, PTP4A1, PTP4A2, PTP4A3, PTPN12, PTPN2, PTPN6, PTPN7, PTPRC, PTPRE, PTPRJ, PTRHD1, PTTG1IP, PTX3, PUF60, PURB, PWP1, PXN, PYCARD, PYGL, QKI, QPCT, QSOX1, RAB11FIP1, RAB14, RAB1A, RAB20, RAB27A, RAB2A, RAB31, RAB32, RAB34, RAB37, RAB3D, RAB5C, RAB5IF, RAB7A, RAB8A, RABAC1, RABGAP1L, RAC1, RACK1, RAF1, RAN, RANBP2, RAP1B, RAP2B, RARA, RASGEF1B, RASGRP2, RASSF3, RASSF4, RASSF5, RB1, RB1CC1, RBBP4, RBBP6, RBBP7, RBIS, RBL2, RBM17, RBM25, RBM28, RBM3, RBM38, RBM39, RBM47, RBM8A, RBMS1, RBMX, RBP7, RBPJ, RCBTB2, RCC2, RCOR1, RDH11, REEP5, REL, RELB, REPIN1, RER1, RESF1, REST, RETN, REX1BD, RFLNB, RFTN1, RGCC, RGS1, RGS10, RGS14, RGS19, RGS2, RHBDF2, RHOA, RHOB, RHOC, RHOF, RHOG, RHOQ, RICTOR, RILPL2, RIOK3, RIPK2, RIT1, RNASE2, RNASE6, RNASEH2C, RNASET2, RNF103, RNF114, RNF125, RNF126, RNF13, RNF130, RNF138, RNF141, RNF149, RNF166, RNF181, RNF213, RNF24, RNF7, RNH1, RNMT, RNPEPL1, RNPS1, ROGDI, RPIA, RPL10, RPL10A, RPL11, RPL12, RPL13, RPL13A, RPL14, RPL15, RPL17, RPL18, RPL18A, RPL19, RPL21, RPL22, RPL22L1, RPL23, RPL23A, RPL24, RPL26, RPL27, RPL27A, RPL28, RPL29, RPL3, RPL30, RPL31, RPL32, RPL34, RPL35, RPL35A, RPL36, RPL36A, RPL36AL, RPL37, RPL37A, RPL38, RPL39, RPL4, RPL41, RPL5, RPL6, RPL7, RPL7A, RPL8, RPL9, RPLP0, RPLP1, RPLP2, RPN1, RPS10, RPS11, RPS12, RPS13, RPS14, RPS15, RPS15A, RPS16, RPS17, RPS18, RPS19, RPS19BP1, RPS2, RPS20, RPS21, RPS23, RPS24, RPS25, RPS26, RPS27, RPS27A, RPS27L, RPS28, RPS29, RPS3, RPS3A, RPS4X, RPS5, RPS6, RPS6KA4, RPS7, RPS8, RPS9, RPSA, RRP7A, RSAD2, RSBN1L, RSF1, RSL24D1, RSRC2, RTF1, RTN2, RTN3, RTRAF, RUNX1, RWDD1, RXRA, S100A10, S100A11, S100A12, S100A4, S100A6, S100A8, S100A9, S1PR3, S1PR4, SAFB2, SAMD4B, SAMD9L, SAMHD1, SAMSN1, SAP18, SAP30, SARAF, SAT1, SAT2, SATB1, SAXO6, SBDS, SCAF11, SCAND1, SCFD1, SCLT1, SCNM1, SCP2, SCPEP1, SCRN1, SDCBP, SDHB, SEC11A, SEC11C, SEC13, SEC14L1, SEC22B, SEC31A, SEC61B, SEC61G, SEC62, SEC63, SECTM1, SELENOF, SELENOH, SELENOK, SELENOW, SELL, SEM1, SEMA4D, SENP6, SERBP1, SERF2, SERINC3, SERINC5, SERP1, SERPINA1, SERPINB1, SERPINB9, SERPING1, SERTAD1, SERTAD2, SERTAD3, SET, SETD7, SF1, SF3B2, SF3B6, SFPQ, SFT2D3, SGK1, SGMS1, SH2B3, SH3BGRL, SH3BGRL3, SH3BP2, SH3BP5, SH3KBP1, SHFL, SHISA5, SHTN1, SIDT2, SIGLEC1, SIGLEC7, SIPA1, SIPA1L1, SIRPA, SIRPB1, SKAP2, SKP1, SLA, SLC11A1, SLC15A3, SLC16A3, SLC1A5, SLC20A1, SLC25A3, SLC25A36, SLC25A37, SLC25A5, SLC25A6, SLC2A3, SLC2A6, SLC31A1, SLC31A2, SLC35B2, SLC35E3, SLC36A4, SLC38A2, SLC39A1, SLC3A2, SLC43A2, SLC44A2, SLC75A1, SLC7A7, SLC8A1, SLCO3A1, SLFN5, SLIRP, SLK, SMAD2, SMAD3, SMAP2, SMARCA5, SMARCD3, SMC5, SMCHD1, SMCO4, SMG1, SMIM12, SMIM26, SMIM3, SMS, SNAP23, SND1, SNF8, SNRPC, SNRPD1, SNRPE, SNW1, SNX10, SNX17, SNX18, SNX2, SNX20, SNX29, SNX5, SOAT1, SOCS3, SOD1, SOD2, SON, SORL1, SOX4, SP100, SPAG9, SPCS1, SPECC1, SPEN, SPG11, SPG21, SPINT2, SPN, SPNS1, SPON2, SPOP, SPRED1, SPTLC2, SPTY2D1, SQOR, SQSTM1, SREK1, SRGN, SRP14, SRRM1, SRRM2, SRRT, SRSF11, SRSF2, SRSF4, SRSF5, SRSF6, SRSF7, SRSF9, SSB, SSBP1, SSBP3, SSBP4, SSR1, SSR2, SSR3, SSR4, ST14, ST3GAL5, ST3GAL6, ST6GAL1, STAB1, STAT1, STAT2, STAT3, STAT6, STING1, STK17A, STK17B, STK24, STK32C, STK38L, STK4, STN1, STOML2, STT3B, STX11, STX3, STX7, STXBP2, SUB1, SUGT1, SULF2, SULT1A1, SUMO1, SUMO2, SUN2, SUPT4H1, SUPT5H, SURF4, SUSD6, SVIL, SWAP70, SYAP1, SYF2, SYK, SYNCRIP, SYNE1, SYNE2, SYT17, SYTL3, TACC1, TACC3, TADA3, TAF10, TAF1D, TAF9, TAGAP, TAGLN2, TALDO1, TAMALIN, TANK, TAOK3, TAP1, TAPBP, TASL, TAX1BP1, TBC1D10A, TBC1D5, TBC1D8, TBCA, TBCB, TBCD, TBL1X, TBXAS1, TCF25, TCF7, TCN2, TCOF1, TCP1, TENT4B, TESC, TET2, TET3, TFCP2, TFEC, TFRC, TGFB1, TGFBI, TGFBR2, THAP2, THAP5, THOC7, TIMP1, TIMP2, TIPARP, TIPRL, TKT, TLE3, TLE4, TLE5, TLN1, TLR2, TLR4, TM9SF2, TM9SF3, TMA7, TMBIM4, TMBIM6, TMC6, TMCO1, TMED10, TMED5, TMEM107, TMEM123, TMEM14B, TMEM165, TMEM167A, TMEM170B, TMEM176A, TMEM176B, TMEM183A, TMEM219, TMEM243, TMEM256, TMEM258, TMEM33, TMEM50A, TMEM71, TMEM87B, TMEM91, TMOD3, TMPO, TMSB10, TMSB4X, TMX2, TMX4, TNF, TNFAIP2, TNFAIP3, TNFRSF14, TNFRSF1A, TNFRSF1B, TNFRSF8, TNFSF10, TNFSF12, TNFSF13B, TNNI2, TOB1, TOM1, TOMM20, TOMM7, TOP1, TOX4, TPCN1, TPGS1, TPI1, TPM3, TPM4, TPP1, TPR, TPT1, TRA2B, TRABD, TRAF3IP3, TRAM1, TRAPPC1, TREM1, TRIB1, TRIM14, TRIM22, TRIM25, TRIM38, TRIM56, TRIM8, TRIR, TRMT1, TRMT6, TRPS1, TSC22D2, TSC22D3, TSEN34, TSPO, TTC19, TTC3, TTC7A, TUBA1A, TUBA1B, TUBA1C, TUBA4A, TUBB, TUBB2A, TUBB4B, TUFM, TWF2, TXN, TXNDC17, TXNIP, TXNL4A, TYMP, TYROBP, U2SURP, UBA52, UBAC2, UBALD2, UBB, UBC, UBE2D1, UBE2D3, UBE2G2, UBE2L3, UBE2L6, UBE2Q1, UBE2R2, UBL3, UBP1, UBR3, UBR4, UBXN1, UBXN11, UBXN2A, UBXN4, UCP2, UFC1, UFL1, UHMK1, UNC119, UPP1, UQCR10, UQCR11, UQCRB, UQCRC1, UQCRC2, UQCRFS1, UQCRH, UQCRQ, URI1, USF2, USP15, USP16, USP22, USP25, USP3, USP34, USP48, USP9X, UXT, VAMP3, VAMP5, VAMP8, VAPA, VASP, VCAN, VDAC1, VDAC3, VEGFA, VEZT, VIM, VMA22, VMO1, VMP1, VNN2, VPS13C, VPS29, VPS35, VPS51, VPS53, VSIR, VSTM1, VTI1B, WAC, WAPL, WARS1, WAS, WASF2, WASHC2C, WASHC3, WDFY1, WDFY2, WDR11, WDR33, WDR45B, WDR74, WDR83OS, WIPF1, WSB1, XAF1, XBP1, XRCC5, XRCC6, YBX1, YBX3, YIF1A, YIF1B, YIPF4, YME1L1, YPEL3, YPEL5, YTHDF3, YWHAB, YWHAE, YWHAH, YWHAQ, YWHAZ, YY1, ZBED11, ZBTB1, ZBTB10, ZBTB11, ZBTB4, ZBTB43, ZBTB7A, ZC3H12A, ZC3H13, ZC3H15, ZC3HAV1, ZCCHC2, ZDHHC3, ZDHHC7, ZEB2, ZFAND5, ZFAND6, ZFP36, ZFP36L1, ZFP36L2, ZFP91, ZFR, ZFYVE16, ZMYND8, ZNF106, ZNF207, ZNF281, ZNF316, ZNF331, ZNF385A, ZNF394, ZNF467, ZNF516, ZNF644, ZNF703, ZSWIM8, ZYX
Column: mmc2.xlsx-Nonclassical_Mo-cluster_IV-Unnamed_0

Paper: PMC8233196 (part 3 of 5)
